Paper: PMC11411074 (part 4 of 4)
Gene lists read by software from the paper's tables and supplementary files (Rummagene). Names were converted to human gene symbols, whatever the organism studied; row order is not kept.

Column: 41467_2024_52490_MOESM19_ESM.csv--ENSG_ID
Genes (1212): AAGAB, AAK1, AAMDC, AAMP, ABHD14A, ACADVL, ACAT2, ACOT13, ACTG1, ADRM1, AFDN, AIG1, AIP, AK1, AKAIN1, AKAP12, AKAP13, AKAP6, AKR1B1, AKR7A2, ALDH1A2, ALDH1B1, ALG11, ALG8, ALKBH3, ALKBH6, ALKBH7, ALYREF, AMD1, AMFR, ANAPC11, ANAPC15, ANAPC16, ANKLE2, ANKRD17, ANKRD54, ANKS3, ANP32A, ANP32B, ANP32E, ANTKMT, ANXA1, AP1AR, AP1B1, AP2B1, AP2M1, AP2S1, AP3B2, APC, APIP, APLP2, APRT, ARF1, ARF3, ARF5, ARFGAP3, ARG2, ARID1B, ARID4B, ARL2, ARL3, ARL6IP5, ARLN, ARMCX3, ARPC2, ARPC4, ARPP19, ASB1, ASMTL, ASS1, ATAD2, ATF4, ATF5, ATF6, ATF7IP, ATG12, ATIC, ATOX1, ATP5F1A, ATP5F1B, ATP5F1D, ATP5F1E, ATP5IF1, ATP5MC1, ATP5MC2, ATP5ME, ATP5MF, ATP5MJ, ATP5MK, ATP5PF, ATP5PO, ATP6AP1, ATP6V0A2, ATP6V0B, ATP6V0C, ATP6V0D1, ATP6V1C2, ATP6V1E1, ATP6V1F, AUP1, AURKAIP1, B4GALT1, BABAM1, BACC1, BAD, BAG6, BANF1, BAP1, BBIP1, BBLN, BCAP31, BCAT2, BCKDHA, BCL10, BCL11A, BCS1L, BEX2, BICD1, BLOC1S1, BLOC1S6, BLVRA, BNIP2, BOLA2B, BORCS8, BRD7, BRD8, BSCL2, BTG1, BTNL9, BUD23, BUD31, C11orf58, C11orf98, C12orf57, C15orf40, C18orf32, C19orf53, C1orf122, C1orf53, C5orf63, CABIN1, CACYBP, CADM1, CALB1, CALCOCO2, CALM3, CAMK2B, CAND1, CANX, CAPNS1, CAPZA1, CAPZA2, CARMIL1, CBR4, CCDC112, CCDC167, CCDC174, CCNC, CD163L1, CD33, CD47, CD59, CD81, CDC123, CDC27, CDK5RAP2, CDK5RAP3, CDO1, CDV3, CENPW, CENPX, CEP15, CEPT1, CFAP251, CFAP68, CFL1, CHCHD10, CHCHD3, CHCHD5, CHCHD6, CHD6, CHMP2A, CHMP2B, CHMP3, CHRNA1, CHURC1-FNTB, CIAO2B, CIAPIN1, CIRSR, CISD1, CKAP4, CKAP5, CKB, CKS1B, CLIC1, CLK1, CLTB, CMAS, CMTM7, CNBP, CNIH4, CNTD1, COA3, COMMD3, COMMD6, COMMD9, COPE, COPS4, COPS6, COPS8, COPS9, COQ4, COX14, COX20, COX4I1, COX5A, COX5B, COX6B1, COX7A2, COX7B, COX7C, COX8A, COXFA4, CPE, CPNE1, CRMP1, CSNK1A1, CSNK1G3, CST3, CTBP1, CTCFL, CTH, CUEDC2, CWF19L2, CYC1, CYCS, CYSTM1, DAD1, DALRD3, DCAF17, DCP1A, DCPS, DCTN1, DCTN2, DCTN3, DCTPP1, DCUN1D1, DCUN1D5, DCX, DCXR, DDHD2, DDIT3, DDIT4, DDRGK1, DDT, DDX24, DDX39A, DDX41, DDX55, DECR1, DEF8, DEMA1, DENND2B, DGCR6L, DGUOK, DHFR, DHRS4L2, DHRS7, DHX8, DIABLO, DLD, DLG1, DLL3, DMAC1, DMAC2, DMAP1, DNAJA2, DNAJB11, DNAJB9, DNAJC24, DNAJC7, DNAJC9, DNM1L, DNMT3A, DNPH1, DPM2, DPM3, DRG1, DTD1, DUSP13B, DYNC1H1, DYNC1LI2, DYNLL1, DYNLRB1, DYRK4, ECH1, ECHS1, EDC3, EDF1, EEF1G, EI24, EID1, EIF1, EIF1AY, EIF2AK1, EIF2S1, EIF3C, EIF3I, EIF3K, EIF3M, EIF4A3, EIF4EBP1, EIF5, EIF5B, EIF6, ELAVL3, ELOB, ELOF1, EMC6, ENAH, ENO1, ENO2, ENO3, ENOSF1, EPB41, EPS8L1, ERGIC2, ERGIC3, ERI3, ERLEC1, ERVK3-1, ESD, ETFA, ETFB, ETNK2, EXOC5, EXOC6, EXOSC4, EXOSC9, EZR, FABP6, FAM133B, FAM174A, FAM174C, FAM178B, FAM204A, FAM216A, FAM222B, FAM228B, FAM229B, FAM241B, FAM3C, FAM89B, FARSA, FAU, FBXO3, FDPS, FH, FIBP, FKBP1A, FKBP2, FKBP3, FKBP9, FLAD1, FLYWCH2, FMC1, FNDC5, FOXP1, FTH1, FTL, FUCA2, FUNDC2, FXN, FXR1, FXYD7, G6PC3, GABARAP, GALM, GAPDH, GARS1, GATAD2A, GCK, GCSAML, GGACT, GINS2, GLS, GLUL, GLYR1, GMPR2, GNAI1, GNAI2, GNAO1, GNG3, GNG8, GOLIM4, GPN3, GPS1, GPS2, GPX1, GPX4, GRN, GRPEL1, GTF2H5, GTF2I, GTF3C3, GTF3C6, GUK1, GYG1, H1-4, H2AC13, H2AZ1, H4C11, H4C3, HACD3, HAGH, HARS1, HAUS7, HAX1, HBD, HBE1, HBG1, HBQ1, HBS1L, HCCS, HDGF, HDGFL2, HDLBP, HEBP2, HERPUD1, HES6, HEXB, HIGD1A, HIGD2A, HINT1, HINT2, HMGB2, HMGB3, HMGN5, HNRNPA2B1, HNRNPF, HNRNPM, HNRNPR, HNRNPU, HNRNPUL1, HP1BP3, HSBP1, HSD17B4, HSP90B1, HSPA4, HSPA5, HSPA8, HSPB1, HSPE1, HTATSF1, HYPK, IARS1, ICAM3, IDH3B, IFI27L1, IFI27L2, IFT25, IGDCC3, IGF1, IK, IL7, ILK, IMPDH2, INAFM1, IRF3, ISCU, ITGAE, ITM2B, JAGN1, JKAMP, JMJD1C, JPT1, KANK1, KEAP1, KGD4, KIF1A, KIFBP, KIN, KLHDC9, KNSTRN, KRTCAP2, LAGE3, LAMB1, LAMTOR1, LAMTOR2, LAMTOR4, LAMTOR5, LAPTM5, LARP7, LCMT1, LDHB, LETMD1, LIN37, LIN7B, LIPE, LLPH, LMBRD2, LMO1, LOC730098, LSM10, LSM3, LSM7, LTAP1, LUC7L2, LUZP1, LYRM7, LYZ, MAB21L1, MACROH2A1, MAD2L2, MAGED2, MAGED4B, MANBAL, MAP1LC3B, MAP4K5, MAP7D3, MARCHF6, MARCKSL1, MCTS1, MEAF6, MED7, METTL26, MEX3D, MIA2, MIA3, MICOS10, MICOS13, MIEN1, MIF, MISFA, MITD1, MLEC, MLF2, MLLT3, MORN4, MPLKIP, MPRIP, MRFAP1, MRPL1, MRPL14, MRPL15, MRPL20, MRPL21, MRPL22, MRPL24, MRPL27, MRPL37, MRPL4, MRPL40, MRPL41, MRPL46, MRPL47, MRPL48, MRPL53, MRPL54, MRPL55, MRPS11, MRPS14, MRPS16, MRPS17, MRPS18A, MRPS18C, MRPS21, MRPS33, MRPS34, MRPS35, MRPS6, MRTO4, MSH6, MSL3, MSMO1, MSN, MT1X, MTCP1, MTHFD2, MTIF3, MTX1, MTX2, MVD, MYG1, MYL6, MYO9B, MZT2B, NAA10, NAA15, NAA38, NAA60, NABP1, NACA, NANS, NAP1L1, NAP1L4, NAPA, NASP, NBPF19, NCBP3, NCOA4, NCOA7, NCOR1, NDUFA1, NDUFA11, NDUFA12, NDUFA13, NDUFA2, NDUFA3, NDUFA6, NDUFA8, NDUFA9, NDUFAB1, NDUFAF4, NDUFAF5, NDUFAF8, NDUFB10, NDUFB11, NDUFB2, NDUFB4, NDUFB7, NDUFB8, NDUFB9, NDUFC2, NDUFS1, NDUFS2, NDUFS3, NDUFS5, NDUFS6, NDUFS7, NDUFS8, NDUFV1, NDUFV2, NECTIN2, NEDD8, NELFA, NEMF, NFE2L1, NGLY1, NGRN, NHP2, NICOL1, NIPBL, NIPSNAP1, NME2, NNAT, NOL12, NOL7, NONO, NOP16, NOP56, NOSIP, NPM3, NPTN, NRDC, NSD3, NSFL1C, NSMCE1, NSMCE4A, NTHL1, NUBP1, NUDC, NUDT1, NUDT14, NUDT16L1, NUP85, NUP88, NUTF2, OLA1, ORC2, ORC3, ORMDL2, OS9, OSBPL8, OSBPL9, OST4, OSTF1, OXCT1, PABPN1, PAFAH1B3, PAIP2, PAPOLA, PARK7, PARM1, PARP6, PBDC1, PCBP2, PCDHAC2, PCNA, PDAP1, PDCD11, PDCD2L, PDCD4, PDCD6, PDE4DIP, PDIA3, PDIA6, PDLIM7, PDZD11, PEMT, PES1, PET100, PFDN1, PFDN5, PFDN6, PFN1, PGAM1, PGD, PGLS, PHB2, PHF20, PHPT1, PIGH, PIH1D1, PIM2, PIN1, PIN4, PIP4K2A, PIP4P2, PJA2, PKM, PLCG2, PLD3, PLEKHH1, PLEKHJ1, PMM1, PNKD, PODNL1, POGLUT1, POLD2, POLE3, POLR1D, POLR1F, POLR2E, POLR2G, POLR2H, POLR2I, POLR3G, POLR3GL, POLR3H, POLR3K, POLRMT, POMGNT1, POMP, POP5, POP7, PPCS, PPIB, PPIE, PPIL3, PPP1CA, PPP1R14A, PPP1R15A, PPP1R17, PPP1R1A, PPP1R2, PPP4R2, PQBP1, PRADC1, PRAF2, PRAME, PRDX1, PRDX2, PRDX4, PRDX5, PRELID1, PRELID3B, PRKAG1, PRKAR1A, PRPF39, PRR29, PSIP1, PSMA2, PSMB1, PSMB10, PSMB2, PSMB3, PSMB4, PSMB5, PSMB6, PSMB7, PSMC5, PSMD11, PSMD13, PSMD4, PSMD8, PSME2, PSME3, PSME3IP1, PSMG3, PSPC1, PTRH2, PTS, PTTG1, PXMP2, QARS1, QDPR, QTRT1, RAB11A, RAB12, RAB7A, RAB8A, RABAC1, RACK1, RAD51C, RAD9A, RALA, RALB, RAMAC, RAPGEF6, RASEF, RBM33, RBM4, RBM8A, RBMX, RBP5, RBX1, RCHY1, RFC4, RFXANK, RGS17, RHBDD2, RHCE, RHEB, RHOC, RIN2, RMND5B, RNASEH2C, RNASEK, RNF146, RNF167, RNF181, RNF19A, RNF2, RNF220, RNPC3, ROGDI, ROMO1, RPF2, RPL10, RPL10A, RPL11, RPL12, RPL13A, RPL14, RPL15, RPL17, RPL18, RPL18A, RPL19, RPL21, RPL22L1, RPL24, RPL26, RPL26L1, RPL27A, RPL28, RPL29, RPL30, RPL31, RPL32, RPL34, RPL35, RPL35A, RPL36, RPL36AL, RPL37, RPL37A, RPL38, RPL4, RPL41, RPL5, RPL6, RPL7, RPL7A, RPL7L1, RPL8, RPL9, RPLP0, RPLP2, RPN2, RPS10, RPS10-NUDT3, RPS11, RPS12, RPS14, RPS15, RPS16, RPS17, RPS18, RPS19, RPS2, RPS20, RPS21, RPS23, RPS24, RPS26, RPS27, RPS27L, RPS28, RPS3, RPS3A, RPS4X, RPS5, RPS6KL1, RPS8, RPS9, RPSA, RRP1, RSPH14, RSRC1, RTCB, RTF2, RTL10, RTL8A, RTL8C, RTN1, RTN4, RTRAF, S100A11, S100A13, S100P, SAMM50, SAP18, SAR1A, SARNP, SART1, SAV1, SCAMP3, SCAND1, SCG3, SDF2L1, SDHA, SEC11A, SEC13, SEC63, SECISBP2, SELENOH, SELENOM, SELENOW, SEM1, SENP2, SERGEF, SETD9, SF3B5, SF3B6, SFSWAP, SFT2D1, SH3BGRL3, SHD, SHOX2, SIVA1, SKA2, SKIC3, SLC25A17, SLC25A21, SLC25A3, SLC25A36, SLC25A48, SLC25A53, SLC35B1, SLC48A1, SLC4A1, SLIRP, SMAP2, SMARCE1, SMC5, SMIM15, SMIM18, SMIM47, SMIM7, SMU1, SNCG, SNRNP27, SNRNP35, SNRNP40, SNRPA, SNRPA1, SNRPB, SNRPC, SNRPD1, SNRPD2, SNRPE, SNRPG, SNRPN, SNTG1, SNU13, SNX12, SNX3, SOD1, SOX4, SPAG7, SPATA1, SPATA24, SPON2, SPRY1, SPTAN1, SPTSSA, SREK1IP1, SRGAP1, SRGAP2B, SRP14, SRPRA, SRSF1, SRSF3, SSBP2, SSNA1, SSR2, SSR4, SSU72, STAB1, STARD3NL, STIP1, STMN1, STMN4, STMP1, STRN3, STX4, STX8, STYXL1, SUB1, SUMO1, SUN1, SUPT20H, SUPT4H1, SURF2, SYCE3, SYF2, SYNRG, TAF11, TAF1B, TBCA, TBCB, TBCC, TBPL1, TCEA2, TCP10L, TERF2IP, TES, TFRC, THOC2, THYN1, TIMM10, TIMM13, TIMM17A, TIMM17B, TIMM23, TIMM8B, TIMP1, TLE1, TLK2, TLN1, TMA7, TMBIM1, TMED2, TMED3, TMEM107, TMEM132A, TMEM147, TMEM160, TMEM182, TMEM205, TMEM208, TMEM219, TMEM222, TMEM223, TMEM242, TMEM256, TMEM258, TMEM50A, TMEM60, TMPO, TMSB10, TMSB15B, TMX2, TNIK, TNPO2, TOB1, TOMM5, TOMM6, TOMM7, TOPORS, TOX4, TP53, TP53RK, TPD52, TPM1, TPM3, TPR, TRA2A, TRAPPC1, TRAPPC2L, TRAPPC5, TRAPPC6A, TRIB3, TRMT11, TRMT112, TSC22D1, TSLIG1, TSPAN3, TSPAN7, TSR2, TTC1, TTC32, TTC39C, TUBA1A, TUBA1B, TUBB2B, TUBB3, TUBB4B, TUBG1, TXLNA, TXN, TXNL4A, TYW3, U2AF1, U2AF1L4, UBA52, UBB, UBC, UBE2E3, UBE2F, UBE2H, UBE2L3, UBE2L6, UBE2N, UBE2V1, UBE2W, UBL5, UBL7, UBXN11, UCHL1, UFC1, UFD1, UFM1, UNC45A, UNC50, UPP1, UQCC2, UQCR10, UQCR11, UQCRB, UQCRC1, UQCRFS1, UQCRH, UQCRQ, URI1, UROD, UROS, USE1, USP47, UTP11, UTP14A, UTP18, UXT, VAMP2, VAT1, VDAC2, VDAC3, VEZT, VHL, VKORC1, VKORC1L1, VPS16, VPS25, VPS29, VPS35, VPS36, VPS45, WARS1, WASF1, WASF2, WBP1, WDR13, WDR55, WDR74, WDR83OS, WRAP53, WSB1, WTAP, WWOX, XRCC6, XRN1, YARS1, YBX1, YIF1A, YIF1B, YIPF4, YTHDC1, YWHAH, YWHAQ, ZBTB35, ZC3H15, ZEB1, ZFAND2A, ZFAND2B, ZFPL1, ZFR, ZMAT5, ZNF22, ZNF302, ZNF326, ZNF404, ZNF451, ZNF528, ZNF532, ZNF593, ZNF749, ZNF804A, ZNHIT1, ZP3, ZWILCH

Column: 41467_2024_52490_MOESM19_ESM.csv--HGNC_Symbol
Genes (1230): AAGAB, AAK1, AAMDC, AAMP, ABHD14A, ACADVL, ACAT2, ACOT13, ACTG1, ADI1, ADRM1, AFDN, AIG1, AIP, AK1, AKAIN1, AKAP12, AKAP13, AKAP6, AKR1B1, AKR7A2, ALDH1A2, ALDH1B1, ALG11, ALG8, ALKBH3, ALKBH6, ALKBH7, ALYREF, AMD1, AMFR, ANAPC11, ANAPC15, ANAPC16, ANKLE2, ANKRD17, ANKRD54, ANKS3, ANP32A, ANP32B, ANP32E, ANTKMT, ANXA1, AP1AR, AP1B1, AP2B1, AP2M1, AP2S1, AP3B2, APC, APIP, APLP2, APRT, ARF1, ARF3, ARF5, ARFGAP3, ARG2, ARID1B, ARID4B, ARL2, ARL3, ARL6IP5, ARLN, ARMCX3, ARPC2, ARPC4, ARPP19, ASB1, ASMTL, ASS1, ATAD2, ATF4, ATF5, ATF6, ATF7IP, ATG12, ATIC, ATOX1, ATP5F1A, ATP5F1B, ATP5F1D, ATP5F1E, ATP5IF1, ATP5MC1, ATP5MC2, ATP5ME, ATP5MF, ATP5MJ, ATP5MK, ATP5PF, ATP5PO, ATP6AP1, ATP6V0A2, ATP6V0B, ATP6V0C, ATP6V0D1, ATP6V1C2, ATP6V1E1, ATP6V1F, AUP1, AURKAIP1, B4GALT1, BABAM1, BACC1, BAD, BAG6, BANF1, BAP1, BBIP1, BBLN, BCAP31, BCAT2, BCKDHA, BCL10, BCL11A, BCS1L, BEX2, BICD1, BLOC1S1, BLOC1S6, BLVRA, BNIP2, BOLA2B, BORCS8, BRD7, BRD8, BSCL2, BTG1, BTNL9, BUD23, BUD31, C11orf58, C11orf98, C12orf57, C15orf40, C18orf32, C19orf53, C1orf122, C1orf53, C5orf63, CABIN1, CACYBP, CADM1, CALB1, CALCOCO2, CALM3, CAMK2B, CAND1, CANX, CAPNS1, CAPZA1, CAPZA2, CARMIL1, CBR4, CCDC112, CCDC167, CCDC174, CCNC, CD163L1, CD33, CD47, CD59, CD81, CDC123, CDC27, CDK5RAP2, CDK5RAP3, CDKN1C, CDO1, CDV3, CENPW, CENPX, CEP15, CEPT1, CFAP251, CFAP68, CFL1, CHCHD10, CHCHD3, CHCHD5, CHCHD6, CHD6, CHMP2A, CHMP2B, CHMP3, CHRNA1, CHURC1-FNTB, CIAO2B, CIAPIN1, CIRSR, CISD1, CKAP4, CKAP5, CKB, CKS1B, CLIC1, CLK1, CLTB, CMAS, CMTM7, CNBP, CNIH4, CNTD1, COA3, COMMD3, COMMD6, COMMD9, COPE, COPS4, COPS6, COPS8, COPS9, COQ4, COX14, COX20, COX4I1, COX5A, COX5B, COX6B1, COX7A2, COX7B, COX7C, COX8A, COXFA4, CPE, CPNE1, CRMP1, CSNK1A1, CSNK1G3, CSNK2B, CST3, CTBP1, CTCFL, CTH, CUEDC2, CUTA, CWF19L2, CYC1, CYCS, CYSTM1, DAD1, DALRD3, DCAF17, DCP1A, DCPS, DCTN1, DCTN2, DCTN3, DCTPP1, DCUN1D1, DCUN1D5, DCX, DCXR, DDHD2, DDIT3, DDIT4, DDRGK1, DDT, DDX24, DDX39A, DDX41, DDX55, DECR1, DEF8, DEMA1, DENND2B, DGCR6L, DGUOK, DHFR, DHRS4L2, DHRS7, DHX8, DIABLO, DLD, DLG1, DLL3, DMAC1, DMAC2, DMAP1, DNAJA2, DNAJB11, DNAJB9, DNAJC24, DNAJC7, DNAJC9, DNM1L, DNMT3A, DNPH1, DPM2, DPM3, DRG1, DTD1, DUSP13B, DYNC1H1, DYNC1LI2, DYNLL1, DYNLRB1, DYRK4, ECH1, ECHS1, EDC3, EDF1, EEF1G, EI24, EID1, EIF1, EIF1AY, EIF2AK1, EIF2S1, EIF3C, EIF3I, EIF3K, EIF3M, EIF4A3, EIF4EBP1, EIF5, EIF5B, EIF6, ELAVL3, ELOB, ELOF1, EMC6, ENAH, ENO1, ENO2, ENO3, ENOSF1, EPB41, EPS8L1, ERGIC2, ERGIC3, ERI3, ERLEC1, ERVK3-1, ESD, ETFA, ETFB, ETNK2, EXOC5, EXOC6, EXOSC4, EXOSC9, EZR, FABP6, FAM133B, FAM174A, FAM174C, FAM178B, FAM204A, FAM216A, FAM222B, FAM228B, FAM229B, FAM241B, FAM3C, FAM89B, FARSA, FAU, FBXO3, FDPS, FH, FIBP, FKBP1A, FKBP2, FKBP3, FKBP9, FLAD1, FLYWCH2, FMC1, FNDC5, FOXP1, FTH1, FTL, FUCA2, FUNDC2, FXN, FXR1, FXYD7, G6PC3, GABARAP, GALM, GAPDH, GARS1, GATAD2A, GCK, GCSAML, GGACT, GINS2, GLS, GLUL, GLYR1, GMPR2, GNAI1, GNAI2, GNAO1, GNG3, GNG8, GOLIM4, GPN3, GPS1, GPS2, GPX1, GPX4, GRN, GRPEL1, GTF2H5, GTF2I, GTF3C3, GTF3C6, GUK1, GYG1, H1-4, H2AC13, H2AZ1, H4C11, H4C3, HACD3, HAGH, HARS1, HAUS7, HAX1, HBD, HBE1, HBG1, HBQ1, HBS1L, HCCS, HDGF, HDGFL2, HDLBP, HEBP2, HERC2, HERPUD1, HES6, HEXB, HIGD1A, HIGD2A, HINT1, HINT2, HMGB2, HMGB3, HMGN5, HNRNPA2B1, HNRNPF, HNRNPM, HNRNPR, HNRNPU, HNRNPUL1, HP1BP3, HSBP1, HSD17B4, HSP90B1, HSPA4, HSPA5, HSPA8, HSPB1, HSPE1, HTATSF1, HYPK, IARS1, ICAM3, IDH3B, IFI27L1, IFI27L2, IFT25, IGDCC3, IGF1, IK, IL7, ILK, IMPDH2, INAFM1, IRF3, ISCU, ITGAE, ITM2B, JAGN1, JKAMP, JMJD1C, JPT1, KANK1, KEAP1, KGD4, KIF1A, KIFBP, KIN, KLHDC9, KNSTRN, KRTCAP2, LAGE3, LAMB1, LAMTOR1, LAMTOR2, LAMTOR4, LAMTOR5, LAPTM5, LARP7, LCMT1, LDHB, LETMD1, LHX1, LIN37, LIN7B, LIPE, LLPH, LMBRD2, LMO1, LSM10, LSM3, LSM7, LTAP1, LUC7L2, LUZP1, LYRM7, LYZ, MAB21L1, MACROH2A1, MAD2L2, MAGED2, MAGED4B, MANBAL, MAP1LC3B, MAP4K5, MAP7D3, MARCHF6, MARCKSL1, MCTS1, MEAF6, MED7, METTL26, MEX3D, MIA2, MIA3, MICOS10, MICOS13, MIEN1, MIF, MISFA, MITD1, MLEC, MLF2, MLLT3, MORN4, MPLKIP, MPRIP, MRFAP1, MRPL1, MRPL14, MRPL15, MRPL20, MRPL21, MRPL22, MRPL24, MRPL27, MRPL37, MRPL4, MRPL40, MRPL41, MRPL46, MRPL47, MRPL48, MRPL53, MRPL54, MRPL55, MRPS11, MRPS14, MRPS16, MRPS17, MRPS18A, MRPS18C, MRPS21, MRPS33, MRPS34, MRPS35, MRPS6, MRTO4, MSH6, MSL3, MSMO1, MSN, MT-ATP6, MT-CO2, MT-CO3, MT-CYB, MT-ND2, MT-ND4, MT-ND4L, MT-ND5, MT1X, MTCP1, MTHFD2, MTIF3, MTX1, MTX2, MVD, MYG1, MYL6, MYO9B, MZT2B, NAA10, NAA15, NAA38, NAA60, NABP1, NACA, NANS, NAP1L1, NAP1L4, NAPA, NASP, NBPF19, NCBP3, NCOA4, NCOA7, NCOR1, NDUFA1, NDUFA11, NDUFA12, NDUFA13, NDUFA2, NDUFA3, NDUFA6, NDUFA8, NDUFA9, NDUFAB1, NDUFAF4, NDUFAF5, NDUFAF8, NDUFB10, NDUFB11, NDUFB2, NDUFB4, NDUFB7, NDUFB8, NDUFB9, NDUFC2, NDUFS1, NDUFS2, NDUFS3, NDUFS5, NDUFS6, NDUFS7, NDUFS8, NDUFV1, NDUFV2, NECTIN2, NEDD8, NELFA, NEMF, NFE2L1, NGLY1, NGRN, NHP2, NICOL1, NIPBL, NIPSNAP1, NME2, NNAT, NOL12, NOL7, NONO, NOP16, NOP56, NOSIP, NPM3, NPTN, NRDC, NSD3, NSFL1C, NSMCE1, NSMCE4A, NTHL1, NUBP1, NUDC, NUDT1, NUDT14, NUDT16L1, NUP85, NUP88, NUTF2, OLA1, ORC2, ORC3, ORMDL2, OS9, OSBPL8, OSBPL9, OST4, OSTF1, OXCT1, PABPN1, PAFAH1B3, PAIP2, PAM16, PAPOLA, PARK7, PARM1, PARP6, PBDC1, PCBP2, PCDHAC2, PCNA, PDAP1, PDCD11, PDCD2L, PDCD4, PDCD6, PDE4DIP, PDIA3, PDIA6, PDLIM7, PDZD11, PEMT, PES1, PET100, PFDN1, PFDN5, PFDN6, PFN1, PGAM1, PGD, PGLS, PHB2, PHF20, PHPT1, PIGH, PIH1D1, PIM2, PIN1, PIN4, PIP4K2A, PIP4P2, PJA2, PKM, PLCG2, PLD3, PLEKHH1, PLEKHJ1, PMM1, PNKD, PODNL1, POGLUT1, POLD2, POLE3, POLR1D, POLR1F, POLR2E, POLR2G, POLR2H, POLR2I, POLR3G, POLR3GL, POLR3H, POLR3K, POLRMT, POMGNT1, POMP, POP5, POP7, PPCS, PPIB, PPIE, PPIL3, PPP1CA, PPP1R11, PPP1R14A, PPP1R15A, PPP1R17, PPP1R1A, PPP1R2, PPP4R2, PQBP1, PRADC1, PRAF2, PRAME, PRDX1, PRDX2, PRDX4, PRDX5, PRELID1, PRELID3B, PRKAG1, PRKAR1A, PRPF39, PRR29, PSIP1, PSMA2, PSMB1, PSMB10, PSMB2, PSMB3, PSMB4, PSMB5, PSMB6, PSMB7, PSMC5, PSMD11, PSMD13, PSMD4, PSMD8, PSME2, PSME3, PSME3IP1, PSMG3, PSPC1, PTRH2, PTS, PTTG1, PXMP2, QARS1, QDPR, QTRT1, RAB11A, RAB12, RAB7A, RAB8A, RABAC1, RACK1, RAD51C, RAD9A, RALA, RALB, RAMAC, RAPGEF6, RASEF, RBM33, RBM4, RBM8A, RBMX, RBP5, RBX1, RCHY1, RFC4, RFXANK, RGS17, RHBDD2, RHCE, RHEB, RHOC, RIN2, RMND5B, RNASEH2C, RNASEK, RNF146, RNF167, RNF181, RNF19A, RNF2, RNF220, RNPC3, ROGDI, ROMO1, RPF2, RPL10, RPL10A, RPL11, RPL12, RPL13A, RPL14, RPL15, RPL17, RPL18, RPL18A, RPL19, RPL21, RPL22L1, RPL24, RPL26, RPL26L1, RPL27A, RPL28, RPL29, RPL30, RPL31, RPL32, RPL34, RPL35, RPL35A, RPL36, RPL36AL, RPL37, RPL37A, RPL38, RPL4, RPL41, RPL5, RPL6, RPL7, RPL7A, RPL7L1, RPL8, RPL9, RPLP0, RPLP2, RPN2, RPP21, RPS10, RPS10-NUDT3, RPS11, RPS12, RPS14, RPS15, RPS16, RPS17, RPS18, RPS19, RPS2, RPS20, RPS21, RPS23, RPS24, RPS26, RPS27, RPS27L, RPS28, RPS3, RPS3A, RPS4X, RPS5, RPS6KL1, RPS8, RPS9, RPSA, RRP1, RSPH14, RSRC1, RTCB, RTF2, RTL10, RTL8A, RTL8C, RTN1, RTN4, RTRAF, S100A11, S100A13, S100P, SAMM50, SAP18, SAR1A, SARNP, SART1, SAV1, SCAMP3, SCAND1, SCG3, SCNM1, SDF2L1, SDHA, SEC11A, SEC13, SEC63, SECISBP2, SELENOH, SELENOM, SELENOW, SEM1, SENP2, SERGEF, SETD9, SF3B5, SF3B6, SFSWAP, SFT2D1, SH3BGRL3, SHD, SHOX2, SIVA1, SKA2, SKIC3, SLC25A17, SLC25A21, SLC25A3, SLC25A36, SLC25A48, SLC25A53, SLC35B1, SLC48A1, SLC4A1, SLIRP, SMAP2, SMARCE1, SMC5, SMIM15, SMIM18, SMIM47, SMIM7, SMN2, SMU1, SNCG, SNRNP27, SNRNP35, SNRNP40, SNRPA, SNRPA1, SNRPB, SNRPC, SNRPD1, SNRPD2, SNRPE, SNRPG, SNRPN, SNTG1, SNU13, SNX12, SNX3, SOD1, SOX4, SPAG7, SPATA1, SPATA24, SPON2, SPRY1, SPTAN1, SPTSSA, SREK1IP1, SRGAP1, SRGAP2B, SRP14, SRPRA, SRSF1, SRSF3, SSBP2, SSNA1, SSR2, SSR4, SSU72, STAB1, STARD3NL, STIP1, STMN1, STMN4, STMP1, STRN3, STX4, STX8, STYXL1, SUB1, SUMO1, SUN1, SUPT20H, SUPT4H1, SURF2, SYCE3, SYF2, SYNRG, TAF11, TAF1B, TBCA, TBCB, TBCC, TBPL1, TCEA2, TCP10L, TERF2IP, TES, TFRC, THOC2, THYN1, TIMM10, TIMM13, TIMM17A, TIMM17B, TIMM23, TIMM8B, TIMP1, TLE1, TLK2, TLN1, TMA7, TMBIM1, TMED2, TMED3, TMEM107, TMEM132A, TMEM147, TMEM160, TMEM182, TMEM205, TMEM208, TMEM219, TMEM222, TMEM223, TMEM242, TMEM256, TMEM258, TMEM50A, TMEM60, TMPO, TMSB10, TMSB15B, TMX2, TNIK, TNPO2, TOB1, TOMM5, TOMM6, TOMM7, TOPORS, TOX4, TP53, TP53RK, TPD52, TPM1, TPM3, TPR, TRA2A, TRAPPC1, TRAPPC2L, TRAPPC5, TRAPPC6A, TRIB3, TRMT11, TRMT112, TSC22D1, TSLIG1, TSPAN3, TSPAN7, TSR2, TTC1, TTC32, TTC39C, TUBA1A, TUBA1B, TUBB2B, TUBB3, TUBB4B, TUBG1, TXLNA, TXN, TXNL4A, TYW3, U2AF1, U2AF1L4, UBA52, UBB, UBC, UBE2E3, UBE2F, UBE2H, UBE2L3, UBE2L6, UBE2N, UBE2V1, UBE2W, UBL5, UBL7, UBXN11, UCHL1, UFC1, UFD1, UFM1, UNC45A, UNC50, UPP1, UQCC2, UQCR10, UQCR11, UQCRB, UQCRC1, UQCRFS1, UQCRH, UQCRQ, URI1, UROD, UROS, USE1, USP47, UTP11, UTP14A, UTP18, UXT, VAMP2, VAT1, VDAC2, VDAC3, VEZT, VHL, VKORC1, VKORC1L1, VPS16, VPS25, VPS29, VPS35, VPS36, VPS45, WARS1, WASF1, WASF2, WBP1, WDR13, WDR55, WDR74, WDR83OS, WRAP53, WSB1, WTAP, WWOX, XRCC6, XRN1, YARS1, YBX1, YIF1A, YIF1B, YIPF4, YTHDC1, YWHAH, YWHAQ, ZBTB35, ZC3H15, ZEB1, ZFAND2A, ZFAND2B, ZFPL1, ZFR, ZMAT5, ZNF22, ZNF302, ZNF326, ZNF404, ZNF451, ZNF528, ZNF532, ZNF593, ZNF749, ZNF804A, ZNHIT1, ZP3, ZWILCH
